Gene lists read by software from the paper's tables and supplementary files (Rummagene). Names were converted to human gene symbols, whatever the organism studied; row order is not kept.

Genes (12): ACTB, CDH1, GAPDH, HPRT1, IRF6, KRT18, KRT8, PITX1, PITX2, POU5F1, TP63, UBC
Column: 41467_2024_53634_MOESM3_ESM.xlsx-Data_S10-Unnamed_1

Paper: PMC11538390
